Gene lists read by software from the paper's tables and supplementary files (Rummagene). Names were converted to human gene symbols, whatever the organism studied; row order is not kept.

Genes (19): BMP7, CCN6, CYTL1, DLX3, EGR2, EGR3, ETV5, FGF1, FGFR4, FOXA3, GDF5, GLIS1, IGFBP5, LIF, MACC1, NKX3-2, NKX6-1, SATB1, TGFA
Column: pone.0189668.s004.docx-0-ID
Caption: transcription factor activity were identified as well as 13 candidates with growth factor activity (**S4 Table**)  Cartilage transcription factors and growth factors.Candidates with transcription factor or growth factor activity were identified within the transcripts that were enriched in cartilage compared to enthesis.(DOCX)  Click here for additional data file

Genes (53): ADAM19, ADAM22, ATF3, ATOH8, BATF, CD3D, CEBPA, CRYM, CUX2, EPHA3, EPHA5, ERCC3, ESRRB, EYA2, FAT3, FOXP2, HGF, HIF3A, HMCN2, IGFALS, IGFBP4, IGFBP5, IRF5, ISL1, KAZALD1, KLF11, LEP, MED7, MLXIPL, MMRN1, MYOC, NR2F1, NR4A3, OIT3, PDGFRB, PLAU, PPARG, PROX1, PTGS1, PTGS2, RSPO2, SATB1, SCUBE2, SLIT2, SVEP1, TENM1, TENM3, TSHZ2, VEGFD, VWCE, YBX3, ZFP37, ZNF711
Column: pone.0189668.s003.docx-0-ID
Caption: candidates as well as the respective GO terms of tendon are listed the Supplement (**S3 Table**)  Tendon transcription factors and growth factors.Candidates with transcription factor or growth factor activity were identified within the transcripts that were enriched in tendon compared to enthesis.(DOCX)  Click here for additional data file

Genes (65): AIRE, ATP8B1, BARX1, BHLHE41, CD109, CHST11, CKS2, CMKLR1, COMP, COPS2, CYTL1, DLL4, E2F1, ECM1, ENO1, ETV4, F2R, F2RL1, FOXA3, FURIN, GLI2, GPC1, GREM1, HHIP, HIF1A, HOXA1, HR, HTRA1, ID2, INHBA, IRX3, KLF4, LRP8, MDFI, MFGE8, MMP9, MYCN, NAMPT, NDP, NPAS2, PDGFRB, PGF, PTCH1, RAB7B, RGCC, RHOA, SHISA2, SLC38A3, SMYD2, SNAI2, SNAPC1, SOX7, SOX9, SP7, STAT4, TGFBI, THAP7, THBD, THBS3, TXN, VCAN, VDR, WWP2, ZBTB11, ZIC1
Column: pone.0189668.s002.docx-0-ID
Caption: identified candidates with transcription factor or growth factor activity are listed in the Supplement (**S2 Table**)  Enthesis transcription factors and growth factors.Candidates with transcription factor or growth factor activity were identified within the transcripts that were enriched in the enthesis compared to tendon.(DOCX)  Click here for additional data file

Paper: PMC5751986
